Paper: PMC12169740
Source: Rummagene, which extracts columns of genes from supplementary tables. Genes are given as human symbols even where the study used another organism, and not in the table's order.

Column: mmc2.xlsx-Table_S1-Unnamed_1
Genes (11): FOXL2, DHCR24, CYP51A1, YES1, CYP17A1, ITGA8, MSMO1, COL1A1, ANXA2, HSD17B7, ANXA5

Column: mmc2.xlsx-Table_S7-Unnamed_5
Genes (19): ENTPD1, ITGB3, RARS1, CALCOCO2, MAP3K7, CALM1, LAP3, RPL19, SMNDC1, ACHE, SHC1, NEU3, HS2ST1, ABCD2, ALG3, EDNRA, ALDH7A1, LMNA, ZFYVE16
